Paper: PMC12820366
Source: Rummagene, which extracts columns of genes from supplementary tables. Genes are given as human symbols even where the study used another organism, and not in the table's order.

Column: 41523_2025_882_MOESM2_ESM.xlsx-NGS-Gene
Genes (460): FH, HSP90AA1, HDAC5, KCNB2, VHL, PTCH1, GPR32, EPHA3, STAG2, FRK, PTK2B, CUX1, RUNX1, PRKX, TBL1XR1, TNFRSF11A, PPARG, CBLB, CDC25A, MERTK, IRS2, GHRL, TEK, AXIN1, GRIN2A, RAD18, KAT6A, ABL1, RYR2, ITGB4, TYRO3, GNAS, MAPT, NOTCH2, KMT2D, CREBBP, EPHB1, MYB, MUTYH, STAT5B, IKBKB, PDE4D, MAP3K5, FOXA1, SPEN, IDH2, BUB1B, ATP2B2, ITCH, IL15RA, MAP3K4, DNMT1, CRK, PALB2, H1-2, VPS4B, SMO, USH2A, CTNNB1, ITGB3, NTRK1, FANCG, PTEN, PDGFB, CTCF, FOXP1, MAP2, CHUK, EPHB4, SIK2, ERCC2, SGK1, EGFR, MAP7, PDGFRB, RAB25, PIK3CA, PTPN22, ATRX, MAP2K2, PRKCB, TGFBR1, TRPS1, PDGFRA, MMP9, TRIM47, MAP3K13, PAK3, NFKB1, FGFR3, REL, KIT, GSK3A, DGKG, IRAK1, RAC2, SHC1, TEP1, SRMS, INSR, HDAC6, PLCG1, CNOT3, FANCL, RHOA, PTK6, ZFP36L1, FAAH, SIRT7, ASXL1, MAST2, CYP2C9, FOXO3, APP, GSK3B, PRKCD, RPS6KA1, NR1H2, BTK, TERT, NCOR1, PREX2, KCNJ6, KRAS, IGF1R, S1PR2, FLT3, IRF4, CHEK2, RECQL5, PRDM1, NFKB2, MTHFR, RAD51C, POLQ, MAP2K4, PLPP5, GRB7, PRKDC, CHML, OR2G3, MLH1, HDAC7, CAV3, XDH, CDK16, PIKFYVE, MED23, PDE4C, NBN, PRKCG, ALOX5, KCNJ12, BLM, HIF1A, HSP90B1, JAK3, NRAS, SMARCA4, PPARA, TNKS2, CDH1, DNMT3A, PALLD, COL2A1, RPS6KA3, ARAF, MIEN1, PRKCQ, JUN, PEG10, STK11, PIK3R1, PRKAA1, ITK, TSC1, CDKN2A, FASN, FANCF, BRIP1, MDM4, BMX, PIM1, CD274, WNT7A, STAT1, BLK, FOXQ1, TRIM6-TRIM34, MAPK13, TTK, SMARCB1, RPS6KA5, CDK4, FLT4, FGFR1, PAK1, RFC1, TLR4, PRKCA, GATA3, ALDH1A1, LYN, MAP3K1, ERBB3, RPGR, CDKN1B, PGR, RB1, RAD51, BIRC3, MYC, MAP3K6, FANCA, PIK3CG, SRC, FGR, HDAC9, KCNJ2, MMP2, FBXW7, ERBB2, CYP3A4, DYRK1A, RPS6KB1, FER, CBL, BMP7, EXO1, AKAP3, HDAC1, ATM, PRKCE, MST1R, TRIM65, MAPK1, SLC5A1, ERBB4, ERCC4, TP53, PRMT2, RET, SGK2, NFKBIA, PIK3CD, AURKC, RAD54L, OR2L2, CCNE1, OR6A2, ESR1, TOP3A, ZAP70, CSNK2A1, MMP3, PAK2, HSPA4, IDH1, ZHX2, AXL, S100B, MET, PCID2, DUSP7, ECT2L, SSTR5, PIK3CB, AKT3, BMPR1A, ST8SIA4, JAK2, ARID1B, EWSR1, SHH, INSRR, TSC2, FSIP1, NTRK2, KDM5A, IRS1, TOP2B, EPAS1, MAPK14, STAT5A, CHRNA4, PHF6, TOP3B, MTAP, NR1H4, FLT1, MAPK7, TPMT, FGFR4, CCL20, MAPK10, ROCK2, FANCI, FANCD2, PTPRD, BRCA1, RGMB, TYK2, NOS2, BCL2L2, CSF3R, MECP2, PIK3R2, MSH2, CCND1, FAAP20, FGFR2, KIF26B, PKD1, MAP1B, RPTOR, SLC19A3, HSP90AB1, DEK, GLIS3, OPCML, PARP1, MDM2, PLK3, IL7R, XBP1, NOTCH3, PLK2, NF2, EPHA2, PARP2, PI4K2A, PRKCZ, NEK2, ROCK1, ATN1, ATR, SIRT1, KCNJ14, TLR9, JAK1, SOX9, OGG1, NR2F2, MAPK4, HK3, SETD2, MAPK6, KMT2B, TNK2, MEN1, TBX3, PIK3C3, CSNK1E, MAP2K1, KDM6A, MAP4K5, MAPRE2, CSF1R, COL1A1, CDK6, PRKACA, KAT8, PI4KB, BRCA2, FYN, MECOM, MAP1A, KDR, CTCFL, FES, MSH6, MAP3K7, KCNJ3, AKT2, RICTOR, PMS2, PBRM1, PTGS2, CACNA1D, NCOA1, NR3C1, CBFB, MMP1, MAPK3, MAP4K4, CYP2C8, CASP8, RASAL1, BCL2, DCAF4L2, NF1, LPL, TKTL1, PTPRN2, FANCM, RRM1, PNPLA3, MAPRE3, KLLN, TEC, BCR, NTRK3, YES1, WNK3, APC, USP9X, AURKA, TOP2A, HDAC4, FAM47C, CNR1, TPRX1, KDM1B, NOS1, ANKRD11, BAX, KDM4A, CIC, SYK, NOS3, RRM2, PTK2, PDE4B, ROS1, PRKG1, MAP4, BARD1, SMYD3, AFF2, FAN1, SF3B1, CDH16, PFKFB3, GPS2, PHKA2, FANCC, WEE1, PIWIL1, NOTCH1, MAP3K2, KCNJ9, UNC13D, ABCB1, BCOR, KIF11, SMAD4, LCK, MCL1, NSD3, ARID1A, DNMT3B, MTOR, GAB2, HK2, AKT1, KCNJ5, TET2, BRAF, RIPK1, ALK
